Paper: PMC11181031
Gene lists read by software from the paper's tables and supplementary files (Rummagene). Names were converted to human gene symbols, whatever the organism studied; row order is not kept.

Column: pnas.2404364121.sd06a.xlsx-Sheet1-Unnamed_1
Genes (55): SH2B1, ATRAID, CLN3, PCCB, LAT, SGF29, SULT1A1, NPIPB7, NPIPB9, SLC35G2, SPNS1, EMILIN1, NFATC2IP, TUFM, KHK, APOBR, GCKR, IL27, PPM1G, SRCAP, OST4, MSL2, PLB1, CLDN18, IFT172, CGREF1, ZNF512, CCDC121, DNAJC5G, CAD, NUPR1, RABEP2, GPN1, NRBP1, STAG1, NPIPB6, EIF3C, EIF2B4, PREB, SULT1A2, ZNF513, ATP2A1, CD19, SLC30A3, SNX17, PPP2R3A, TRIM54, IL20RB, ABHD1, ATXN2L, SPATA31H1, KRTCAP3, FNDC4, NPIPB8, SBK1

Column: pnas.2404364121.sd06a.xlsx-Sheet1-Unnamed_8
Genes (56): CLDN18, KHK, RABEP2, NPIPB8, CCDC121, CLN3, ZNF513, IL27, SPATA31H1, SLC35G2, ATP2A1, TRIM54, TUFM, ATRAID, CD19, SLC30A3, IFT172, NPIPB7, ZNF512, EMILIN1, SGF29, SULT1A2, NRBP1, PREB, STAG1, NPIPB6, SULT1A1, FNDC4, DNAJC5G, LAT, OST4, EIF3C, ATXN2L, CAD, PLB1, GPN1, KRTCAP3, IL20RB, ABHD1, EIF2B4, NFATC2IP, MSL2, NUPR1, SH2B1, SPNS1, APOBR, PPM1G, SNX17, GCKR, FNDC3A, SBK1, SRCAP, CGREF1, PCCB, NPIPB9, PPP2R3A

Column: pnas.2404364121.sd06b.xlsx-Sheet1-Unnamed_1
Genes (750): LAMB2, R3HCC1L, SETD1A, CDHR4, CSTPP1, C11orf71, AAGAB, TAF11, PAGR1, UBA7, MON1A, NCOA1, KIF22, IPO9, PPP3CA, MAN2A1, SLC6A2, DEF6, MAZ, FBXL19, FTO, UMOD, MLN, AHSG, PDS5B, EFEMP1, GRM4, CAPNS2, ADGRV1, DCN, SRR, CNPY2, CRHBP, MLLT6, CALM2, FAM180B, UBE2Z, MT1M, CEP128, SLC25A28, SNF8, MT1E, PAPOLG, BCL7C, ALDOA, KCNK17, CLEC18A, CENPO, GBA1, COG8, AKIP1, PPP2R3A, PROS1, HOXB9, BLTP3A, CRTAC1, MEGF11, COX6A2, VPS35L, UNC5CL, NUDT3, PRSS53, ANAPC13, ZNF771, TDRD5, PIGN, RIC3, MUC15, RELCH, IP6K3, TNN, LIPT1, ACSM5, PCDH17, CCL16, MEF2C, CCDC34, RBM5, DNAJC2, GIPR, KLHDC8B, TFAP2D, NIP7, TMEM18, CHRNB2, ASIC1, GALNT4, PCGF5, ZNF843, SPTBN2, B4GALNT2, PHLDA3, PKD2L1, MRPS14, CCBE1, CHTF8, SPI1, RPGRIP1L, CERT1, MMP2, PRSS36, ANKRD31, TAOK2, FNBP4, BBS1, PDF, SNRPC, AMIGO3, DEFB112, CISD2, MC4R, POLR3G, LYG2, MTCH2, NKX2-3, KIAA0040, FIBP, MT4, CCP110, SPDEF, SLC23A1, RPS15A, HTR7, FUBP1, UPF1, EIF3C, FGFBP3, AKTIP, VKORC1, ZNHIT3, HPSE2, FAM110C, TMEM232, TNNI3K, ARMC3, CACYBP, SMIM30, SPESP1, ARL13B, NPIPB9, CDK2, IL23A, TEAD3, UTP4, NSA2, DHRS11, KIF18A, HMGCR, EIF3CL, HSD3B7, CDIPT, MUS81, BOLA2, KLF16, N4BP2L1, HOXB6, EPHB1, HOXB8, BCL11A, ZBED3, BTAF1, DNMT3A, DNAJB4, ZDHHC24, BDNF, SCD, GPX1, MARK3, RSPH6A, NUPR1, PRAC1, SEC16B, ENTREP3, IFI44, CAMK4, GPR85, TCP11, TMEM161B, ALKBH3, EXT2, FAIM2, BUD13, MUC1, PCCB, NCK1, ARL14EP, RNF40, SH2B1, RYK, SLC16A12, WDR6, POLK, FPGT-TNNI3K, SRCAP, THBS3, HYAL3, OR5P3, ATXN2L, KRTCAP2, STX19, LCTL, XYLT1, DPM3, ATP5F1B, TDRD9, LENEP, ANKDD1B, PHF2, CD19, ADAM15, TLCD3B, SCUBE3, PSMG3, STX4, LGR4, AMT, CRYGS, EPOP, ANP32A, CEP290, AP5B1, ANKS1A, MVP, KCNA4, TRIM66, NICN1, USP33, NNMT, ENTPD7, EPHA6, IL17A, MAD1L1, SFRP5, OR10A4, BRCA2, STK33, CSRP1, IFIT5, MBLAC2, TSPO2, IQGAP2, ANKRD1, PANK1, RFC3, BDH2, ZNF668, IQCK, KDM2A, MRM2, COX15, FIMP1, TMPRSS5, RASSF1, SLC39A5, RAB11A, REL, RAPSN, NAV1, NSUN6, ZNF646, PJA2, TTC17, OR10A2, GNAO1, AGBL2, TCTA, NLRP14, NRIP3, KCNK7, FAM20B, SLC5A12, NRXN3, SOX14, ELF3, CLEC18C, GMPPB, SCUBE2, TMED6, IRX3, CTSW, F2R, MTX1, CES1, HECTD2, NPHS2, ZAR1L, PPP1R13B, BMI1, RELN, ACP2, RBM4B, SLX1A, CTF1, COA8, PYROXD2, APOBR, GGNBP2, CENPE, IL17F, NSUN3, NR1H3, ARL5B, NUP160, STX1B, TERF2, TIMM17A, GP2, MT1A, BAG5, RAB5B, SMARCC2, PIP4K2A, RPS10-NUDT3, SKIDA1, PC, CELF1, GDE1, ADCY3, USP4, PACSIN1, SHISA4, DIS3L, FBXO46, RBM7, TNR, NDUFS3, NPIPB6, LRRIQ3, SMARCD1, CEP63, DHFR2, PKHD1, HSD17B12, BBOX1, ITSN2, KL, DPH1, SPATA24, THUMPD1, SLC25A46, ACCSL, GNGT2, RPL27A, CNTLN, FPGT, SGF29, CAMKV, ARHGAP1, MAP3K11, UBE2D3, LPCAT2, INO80E, REXO1, TDRD3, NFKB1, LOXL4, MRPL11, GOT1, RHOQ, C15orf61, RACGAP1, RABEP2, ZWILCH, ZNF629, SLC9B1, GNAI2, ACSM3, IFIT1, MCM3, RBM4, FAM163A, CUTC, TRAIP, QPCTL, SMAD6, DENND2B, GIP, ZPR1, EFNA3, PRSS8, WDR36, DDIT4L, ARHGEF28, CDH9, LYSMD3, NEGR1, COMMD3, DMPK, ASPHD1, TRIM73, GPRC5B, SLF2, SLC39A13, LRRC53, POMC, SGSM2, C11orf96, ADAR, ORAI3, GDPD3, ARL6IP1, LMOD1, DIAPH3, SULT1A2, SLC39A8, RHOA, INKA1, NEBL, ZFYVE27, NOB1, SULT1A1, HIC1, BRMS1, TBC1D3F, IL27, SNX32, NPIPB8, ZP2, VRK2, RFC4, MADD, KITLG, TMEM168, ST6GALNAC5, CKB, ATP8B3, YPEL3, ZNF214, LUM, MAPK3, MSRB2, POC5, GABRA4, TSR1, CS, RCE1, CYSTM1, LAT, ETV5, REV1, GABRG1, SNRPD2, LRFN2, IL20RB, GFM2, DPP3, CCDC87, CTSF, MAP2K5, HYAL1, SLX1B, NABP2, RIN1, RNPEP, CFL1, XRCC3, MCFD2, GNAT1, RTN4RL1, SMG6, ZZZ3, STON2, LYZL6, PIGF, APOF, IP6K2, IRX6, DNAJB11, STAT2, CES5A, IKZF4, GABRB1, NRG2, NDUFB8, PCSK4, EMCN, EIF1AD, CNNM1, ZBTB7B, NFAT5, ERICH3, LIN7C, PIGW, SEC31B, DOC2A, TFAP2B, PTPRJ, TBX6, SIX5, OVOL1, LSMEM2, AFF3, TSHR, CETN3, TMTC3, GPR179, ZNF76, RPP30, APEH, BCDIN3D, DUSP14, CCS, MRPL30, N4BP2L2, SLC9B2, PAPPA2, CADM1, EFEMP2, TMEM219, KLC1, OGFOD1, MT2A, PTPMT1, HOXB7, EFR3B, CD248, KY, LIPA, SNAPC5, F2RL2, NFATC2IP, CLDN18, ALKAL2, RBM6, COMMD3-BMI1, RNF123, HIRIP3, PMAIP1, SBK1, HOXB3, PIGK, KNOP1, MYT1L, RBM14, KIF20B, IRX5, IP6K1, CLEC19A, PRRT2, PIAS1, HIF1AN, BARX1, DOCK3, IFI44L, SPNS1, TMEM184A, IGFL3, IFIT1B, TMEM9B, ATP6V1E2, CD2BP2, TNKS2, EIF5, NPAS4, UBE2D2, RNASEH2C, CRTC1, ERLIN1, GTF2IRD2, SOCS7, TRAF3, BANK1, DAG1, TEX35, BOLA2B, CXXC5, AK5, METTL15, PELI3, SEZ6L2, NPIPB7, HPS1, KCTD13, BSN, C11orf16, ZNF652, TPO, MITD1, MYBPC3, EXOSC6, FETUB, IHO1, RBM14-RBM4, C3orf62, BANF1, CCKBR, GCNT4, BCKDK, SLC35G2, SRPRB, TSLP, ELFN1, POM121C, C11orf86, RDM1, FBXO9, DMWD, ITPRIPL2, APOA5, POC1B-GALNT4, RPS26, LRFN4, PTRHD1, LINGO2, ZFYVE21, PDILT, TOP6BL, ZNF689, AQP5, MSH4, SPAG6, SKOR1, ATP2A1, UBE2Q1, APOBEC2, MSL2, KAT8, HEATR9, FER, DNAJC18, MYO19, ACCS, SAMTOR, REXO2, CALCOCO2, SLC29A2, TTLL6, CORIN, FRY, SV2C, TULP1, FAM228A, RD3L, PSIP1, RABGGTB, CRIPT, MRPL45, TP53I3, RPS10, SEMA3F, PPP1R3C, MRM1, F2RL1, ZNF408, ASB17, AMOTL2, KCNK16, QRICH1, MLLT10, DUSP6, EFNA1, IGF2BP1, DNAJC1, OR2D2, PPP4C, TSGA10, ACSM1, AGGF1, MST1, HIP1, LMO1, TUFM, DNAJB14, PROB1, PAN2, DNAJC27, CLN3, BRINP2, CORO1A, GIPC2, MST1R, BNC2, TRIM46, PLXDC2, TBCCD1, AQP6, PXDN, AQP2, FMNL3, PBRM1, CRYM, SMAD3, SLC50A1, AMFR, TREX1, ST6GALNAC3, RPA1, NUDT21, NQO1, PHOSPHO1, RNF41, TDRD10, HOXB13, NPIPB11, GTF2A1, SUOX, NCKAP5L, OVCA2, CYB5B, SHE, MZB1, ERBB3, ABI3, ILRUN, SYT12, POC1B, PA2G4, SULT1A3, BAZ2A, FAM169A, IQCH, SYMPK, OR10A6, OR56A1, KBTBD4, STAG1, TUBA1C, RNF152, GNL3, MFSD2B, ANKRD9, TNFRSF11A, ARMC5, DIO2, FBXL17, IGFL1, STARD13, GOLGA7B, PHKG2, CFAP119, PSMC3, TUB, C1QTNF4, EFNA5, PMEL, COP1, WWP2, EBLN1, SOCS5, ASTN1, ASCL3, TRMT61A, TTPA, H2AZ1, FEM1B, LEMD2, HTR3A, USP19, ATP5MC1, DGKG

Column: pnas.2404364121.sd06b.xlsx-Sheet1-Unnamed_8
Genes (753): KCNK16, RPA1, REL, OR10A6, AKTIP, UPF1, TBCCD1, ZAR1L, PAPPA2, PKD2L1, NFATC2IP, HOXB13, CNNM1, CD2BP2, PC, ANP32A, OR5P3, PROS1, CLEC19A, GALNT4, FAM180B, ST6GALNAC3, SULT1A3, PIGK, RPS10, STAG1, RNF40, PTPRJ, DDIT4L, CSTPP1, MTX1, SPESP1, RBM4B, STARD13, MEIOSIN, USP33, PIGF, LIPT1, ATP2A1, PRRT2, KCNA4, RPGRIP1L, TUBA1C, NICN1, PAN2, NKX2-3, SKOR1, SUOX, ERBB3, CETN3, C1QTNF4, TCTA, COA8, SV2C, FGFBP3, FRY, NUDT3, CHTF8, GOLGA7B, AHSG, PDS5B, N4BP2L1, ADGRV1, LRRIQ3, CYSTM1, ADAM15, ZNF214, ZFYVE21, FTO, SKIDA1, NAV1, SLC9B1, DAG1, FMNL3, ANKS1A, HIF1AN, LIN7C, DNAJC2, TCP11, SULT1A2, RSPH6A, KDM2A, THUMPD1, IFIT5, AMT, EMCN, CENPE, SNAPC5, ANKRD1, SULT1A1, PELI3, CNPY2, FER, SNX32, TP53I3, ITSN2, C11orf86, ETV5, AGBL2, ZZZ3, EFNA3, GTF2A1, ACCSL, MAN2A1, IRX6, TDRD10, IQGAP2, STX4, H2AZ1, CCBE1, POLK, TBX6, KAT8, PPP2R3A, UBE2Z, ZNF771, NRG2, BOLA2, HOXB7, CLEC18A, FIBP, SLC39A5, RNPEP, MAZ, CUTC, HOXB3, RD3L, KRTCAP2, AMFR, EPHB1, KIF18A, ATP5MC1, NRIP3, CSRP1, HMGCR, IP6K1, ASCL3, SLC9B2, NSUN3, RNF152, ZFYVE27, TPO, BOLA2B, ARL14EP, CES5A, KCNK7, NPIPB8, FAM228A, SRCAP, MRPS14, LGR4, AGGF1, GBA1, SEMA3F, EFNA5, C11orf71, BDH2, DEFB112, RPS10-NUDT3, TREX1, ACSM1, TOP6BL, PRSS36, TDRD9, SMARCC2, GCNT4, SEC16B, PKHD1, KIF20B, NR1H3, NIP7, PCDH17, GPR179, TMEM18, EIF3C, PBRM1, SCD, IFIT1B, B4GALNT2, TNR, CCKBR, POC1B, GMPPB, ARL5B, AFF3, GNAT1, FBXL19, GIPR, TEX35, MYBPC3, RPL27A, FBXO9, N4BP2L2, CHRNB2, QPCTL, CERT1, PYROXD2, PSMG3, LAMB2, MADD, GPRC5B, MLLT10, GP2, UBA7, TNNI3K, SAMTOR, WDR36, HIC1, RBM14, GNAO1, PTPMT1, ZBTB7B, CCDC34, RIC3, EFEMP2, CRHBP, DNAJC18, PACSIN1, NEBL, HOXB9, VKORC1, RBM4, RABGGTB, SOCS7, DENND2B, APOBR, ZNF668, NPIPB9, OR10A4, SLC5A12, PLXDC2, C15orf61, TRAIP, CRIPT, SOX14, SBK1, HSD17B12, ZNF646, HIRIP3, MCFD2, DHRS11, LMO1, DMPK, POMC, SNRPC, GABRB1, ANKDD1B, ARHGAP1, SMAD3, ATP6V1E2, AKIP1, DIS3L, FPGT, SPTBN2, MSL2, PJA2, DPP3, DNAJB4, FAM20B, ACSM3, SLC29A2, F2RL2, NUDT21, ZBED3, CD19, NPIPB6, SGF29, BRINP2, RFC4, DHFR2, POC1B-GALNT4, TIMM17A, SRPRB, LPCAT2, POC5, APOA5, CDIPT, RELN, KLHDC8B, MON1A, GNGT2, CES1, IQCK, ZPR1, CFAP119, PIGN, IGF2BP1, BCL11A, USP19, PPP1R3C, EIF3CL, PIAS1, METTL15, GRM4, MBLAC2, BDNF, DUSP6, RAB5B, CCDC87, ARMC3, DPH1, AK5, CALCOCO2, ASB17, MC4R, POM121C, SH2B1, SLC50A1, CDK2, PHF2, TRAF3, NPIPB13, IPO9, GOT1, NFAT5, IP6K2, TMEM168, DNAJB11, XYLT1, CEP290, TNN, DNAJC1, SCUBE3, CS, PIGW, ANAPC13, APEH, NSA2, BANF1, CTF1, R3HCC1L, SRR, SLX1A, DNAJC27, SPAG6, COMMD3-BMI1, SCUBE2, CORIN, LYZL6, ZNF76, PAPOLG, ZDHHC24, TMED6, STX19, NNMT, LSMEM2, EXOSC6, BBOX1, MST1, MT1M, GABRG1, IHO1, MMP2, SLC23A1, ARHGEF28, COX6A2, TNKS2, CACYBP, RTN4RL1, RIN1, NOB1, ZNF652, HTR7, SFRP5, TMPRSS5, LCTL, RABEP2, ACCS, MAP3K11, IQCH, DNMT3A, TTPA, TULP1, IP6K3, SEC31B, SOCS5, TAOK2, CLDN18, TSPO2, SYT12, RBM6, GTF2IRD2, GPX1, FETUB, GNAI2, DGKG, KITLG, TSLP, MRM2, GFM2, TRIM66, ELFN1, RELCH, MFSD2B, UBE2D3, SNF8, HPS1, NCOA1, CEP63, TRIM73, TAF11, PPP1R13B, RHOA, GABRA4, SMAD6, CRTAC1, KIF22, NUPR1, KL, ST6GALNAC5, IRX5, CELF1, ATP8B3, BRMS1, VRK2, UBE2D2, NABP2, ZP2, CRYGS, RPS26, UNC5CL, KLF16, USP4, DOCK3, STK33, FBXO46, BNC2, PRAC1, ACP2, CTSF, MITD1, UMOD, MST1R, C11orf16, AMIGO3, HSD3B7, PCSK4, APOF, SNRPD2, CDH9, SGSM2, TLCD3B, MRPL11, IL27, RCE1, CD248, ENTREP3, NLRP14, MYT1L, TSHR, REV1, ORAI3, PHLDA3, GIPC2, MSRB2, PANK1, PRSS53, KY, REXO1, RAB11A, GPR85, SPI1, GIP, SLC39A8, HYAL3, TUFM, ZNF843, ERLIN1, TMTC3, OR10A2, CRYM, XRCC3, NPIPB11, ASTN1, HTR3A, LOXL4, BARX1, HYAL1, SMARCD1, SEZ6L2, HOXB6, QRICH1, NCKAP5L, ANKRD9, MT4, EPOP, LAT, EXT2, KBTBD4, TMEM184A, DOC2A, FEM1B, RFC3, PPP3CA, CRTC1, DPM3, TRMT61A, SLC6A2, TMEM9B, FAM163A, ATXN2L, IL17A, PXDN, NDUFS3, LRFN4, EIF5, ADAR, COP1, SPDEF, IFIT1, ASPHD1, LEMD2, MCM3, BAZ2A, DEF6, DNAJB14, KCTD13, MRM1, AQP5, REXO2, PSMC3, SLC39A13, PIP4K2A, BSN, EFR3B, HPSE2, CDHR4, ZNF408, CCS, IL17F, IFI44L, NPIPB7, ARL13B, KIAA0040, SLC35G2, ATP5F1B, CAPNS2, ARL6IP1, MUC15, PROB1, ZNF689, OR56A1, EIF1AD, STAT2, ZNHIT3, CLN3, IFI44, FAM110C, RPS15A, GGNBP2, LMOD1, YPEL3, TMEM232, BRCA2, FUBP1, BMI1, NPAS4, C3orf62, MAD1L1, WDR6, PAGR1, COG8, MAP2K5, TFAP2B, AAGAB, APOBEC2, KLC1, OR2D2, RHOQ, RBM7, CAMK4, RPP30, ZWILCH, TMEM219, MT1A, SLC16A12, CAMKV, EFEMP1, PCCB, CFL1, DIO2, F2R, MSH4, SPATA24, FPGT-TNNI3K, ARMC5, MRPL30, RNF123, MVP, BLTP3A, MRPL45, MZB1, RBM5, CNTLN, ELF3, RACGAP1, AQP6, IRX3, THBS3, MLLT6, MEGF11, ERICH3, ITPRIPL2, SLC25A28, RNASEH2C, IL23A, ADCY3, COMMD3, INKA1, FNBP4, DIAPH3, CCP110, TRIM46, CENPO, PDF, ILRUN, MT2A, SHISA4, ZNF629, IKZF4, NCK1, INO80E, DCN, CLEC18C, SHE, BUD13, PCGF5, AP5B1, TDRD3, NUP160, TTLL6, PPP4C, CCL16, MTCH2, F2RL1, HEATR9, SIX5, SLC25A46, BTAF1, IGFL1, PHOSPHO1, C11orf96, ALKBH3, RDM1, KNOP1, RYK, LINGO2, AQP2, MUS81, TDRD5, TFAP2D, SETD1A, MYO19, PMEL, MUC1, LIPA, IGFL3, ALDOA, SYMPK, CORO1A, COX15, RASSF1, SMIM30, STON2, FAIM2, BCDIN3D, TSGA10, PSIP1, DMWD, CADM1, LENEP, FNDC3A, POLR3G, MARK3, FIMP1, MAPK3, OGFOD1, CALM2, ANKRD31, VPS35L, MT1E, LRFN2, LYG2, OVOL1, UTP4, RBM14-RBM4, ASIC1, IL20RB, TTC17, NFKB1, MLN, LYSMD3, HECTD2, KCNK17, RNF41, CYB5B, DUSP14, CTSW, FAM169A, LUM, WWP2, CKB, CISD2, EFNA1, NSUN6, GDE1, HIP1, SPNS1, PMAIP1, NPHS2, BAG5, PTRHD1, NRXN3, HOXB8, CXXC5, PHKG2, SLF2, BCL7C, SMG6, TERF2, TEAD3, UBE2Q1, NDUFB8, BCKDK, TNFRSF11A, PRSS8, LRRC53, FBXL17, NQO1, ALKAL2, BBS1, AMOTL2, GNL3, ABI3, NEGR1, RAPSN, MEF2C, ACSM5, ENTPD7, TMEM161B, CEP128, EBLN1, PDILT, GDPD3, PA2G4, BANK1, SLX1B, TUB, STX1B, TBC1D3F, EPHA6, TSR1, OVCA2

Column: pnas.2404364121.sd06c.xlsx-Sheet1-Unnamed_1
Genes (81): KIF22, RELCH, ASTN1, PIGN, BRINP2, PRRT2, IRX5, PAGR1, CAPNS2, CACYBP, DOC2A, SEZ6L2, MMP2, IRX3, NUDT21, NPHS2, ALKAL2, CES1, TAOK2, MC4R, CES5A, LPCAT2, TNFRSF11A, MT1A, SLX1B, MT1E, CD2BP2, MT2A, TLCD3B, SLX1A, PPP4C, SLC6A2, CDIPT, TBX6, PAPPA2, FTO, GNAO1, KCTD13, MRPS14, MAPK3, ALDOA, TDRD5, FAM20B, FAM163A, TNR, FAM110C, FIMP1, MYL11, BOLA2, AMFR, TBC1D10B, MVP, COP1, ZNF689, HIRIP3, TMEM219, MT1M, KIAA0040, TNN, SULT1A3, YPEL3, ASPHD1, SEC16B, PRR14, INO80E, BOLA2B, NPIPB11, OGFOD1, IRX6, ZNF48, RNF152, PMAIP1, SRCAP, AKTIP, RPGRIP1L, MAZ, ZNF771, MT4, GDPD3, CORO1A, FBRS

Column: pnas.2404364121.sd06c.xlsx-Sheet1-Unnamed_8
Genes (83): NPIPB13, PMAIP1, ALDOA, MT1A, PAGR1, ZNF48, SULT1A3, MT1M, TNN, FTO, BOLA2B, KIF22, ALKAL2, IRX5, KCTD13, BRINP2, YPEL3, GNAO1, MAPK3, CDIPT, PIGN, TAOK2, MT4, TBX6, CES1, PRR14, OGFOD1, HIRIP3, CES5A, FIMP1, TNFRSF11A, SLX1B, COP1, MYL11, LPCAT2, NUDT21, CD2BP2, GDPD3, PPP4C, TLCD3B, BOLA2, TNR, RPGRIP1L, DOC2A, CACYBP, FNDC3A, TMEM219, TDRD5, MC4R, INO80E, FBRS, CAPNS2, IRX6, SLC6A2, TBC1D10B, FAM20B, ZNF771, NPIPB11, AKTIP, MVP, RELCH, SEZ6L2, MT1E, PAPPA2, SLX1A, CORO1A, FAM110C, ZNF689, RNF152, IRX3, MMP2, ASTN1, AMFR, PRRT2, NPHS2, ASPHD1, SEC16B, KIAA0040, FAM163A, MAZ, MT2A, MRPS14, SRCAP

Column: pnas.2404364121.sd06d.xlsx-Sheet1-Unnamed_1
Genes (90): GP2, UMOD, AMOTL2, ACSM1, CENPO, ITPRIPL2, SCUBE3, SOX14, VPS35L, PPARD, IL20RB, NCK1, ACSM3, CCP110, IP6K3, SNRPC, TCP11, ITSN2, ZP2, PDILT, STAG1, XYLT1, FAM228A, EIF3C, ACSM5, RABEP2, RPS10-NUDT3, ANAPC13, EIF3CL, PCCB, CLEC19A, SLC35G2, ANKS1A, CLN3, SULT1A2, SRPRB, KY, GPRC5B, NPIPB8, NUDT3, CRYM, PPP2R3A, ATP2A1, NPIPB7, LEMD2, MSL2, SPNS1, SH2B1, SULT1A1, GRM4, CEP63, BLTP3A, ARL6IP1, SGF29, TUFM, TP53I3, NFATC2IP, ILRUN, DEF6, LAT, ZNF76, KNOP1, DNMT3A, THUMPD1, EPHB1, TAF11, SBK1, IL27, APOBR, ADCY3, POMC, CD19, DNAJC27, NCOA1, RPS15A, GDE1, SPDEF, MFSD2B, NUPR1, NPIPB9, EFR3B, PACSIN1, CLDN18, NPIPB6, PTRHD1, RPS10, ATXN2L, IQCK, MLN, RYK

Column: pnas.2404364121.sd06d.xlsx-Sheet1-Unnamed_8
Genes (91): DNMT3A, ACSM3, SNRPC, CLN3, ITSN2, SBK1, CLEC19A, EIF3C, UMOD, ATP2A1, PTRHD1, SCUBE3, NPIPB6, CEP63, TAF11, MFSD2B, ZP2, ARL6IP1, ZNF76, NUDT3, RPS10-NUDT3, GRM4, CRYM, IQCK, POMC, NPIPB9, IL20RB, LEMD2, SGF29, DNAJC27, NCOA1, SH2B1, MLN, KY, CD19, TUFM, BLTP3A, IL27, STAG1, SOX14, DEF6, GP2, CCP110, ATXN2L, ANKS1A, SRPRB, ACSM1, PPARD, RPS10, FAM228A, KNOP1, SULT1A1, PDILT, LAT, RPS15A, APOBR, FNDC3A, VPS35L, ACSM5, NPIPB7, EPHB1, NCK1, TCP11, NUPR1, AMOTL2, ANAPC13, PCCB, GPRC5B, NPIPB8, SPDEF, MSL2, CLDN18, ITPRIPL2, CENPO, XYLT1, PPP2R3A, EFR3B, IP6K3, PACSIN1, NFATC2IP, RABEP2, ILRUN, EIF3CL, TP53I3, GDE1, ADCY3, RYK, SULT1A2, SPNS1, SLC35G2, THUMPD1

Column: pnas.2404364121.sd06e.xlsx-Sheet1-Unnamed_1
Genes (21): MT4, MT1A, AMFR, IRX3, FTO, MT1E, AKTIP, CAPNS2, SLC6A2, LPCAT2, IRX6, MT2A, MMP2, IRX5, OGFOD1, NUDT21, CES5A, RPGRIP1L, CES1, MT1M, GNAO1

Column: pnas.2404364121.sd06e.xlsx-Sheet1-Unnamed_8
Genes (22): IRX5, CES5A, SLC6A2, FTO, RPGRIP1L, MT4, LPCAT2, AMFR, OGFOD1, MT1A, MT2A, NUDT21, MMP2, FNDC3A, IRX3, CES1, MT1E, IRX6, AKTIP, CAPNS2, GNAO1, MT1M

Column: pnas.2404364121.sd06f.xlsx-Sheet1-Unnamed_1
Genes (29): JADE2, STAG1, SKP1, PPP2R3A, SLC35G2, SPNS1, GTF3C1, TUFM, UBE2B, NPIPB6, PCCB, CLDN18, CDKL3, PPP2CA, NFATC2IP, SULT1A1, SBK1, IL20RB, IL27, C5orf24, NPIPB7, SULT1A2, SGF29, KATNIP, NUPR1, XTBD1, SH2B1, NPIPB9, MSL2

Column: pnas.2404364121.sd06f.xlsx-Sheet1-Unnamed_8
Genes (30): SPNS1, MSL2, PPP2R3A, SGF29, JADE2, CLDN18, STAG1, SBK1, IL27, FNDC3A, GTF3C1, NPIPB6, NFATC2IP, IL20RB, SH2B1, C5orf24, XTBD1, SULT1A2, SULT1A1, PPP2CA, NUPR1, NPIPB7, CDKL3, SLC35G2, TUFM, PCCB, UBE2B, KATNIP, SKP1, NPIPB9

Column: pnas.2404364121.sd06g.xlsx-Sheet1-Unnamed_1
Genes (25): MAZ, ZNF771, YPEL3, TLCD3B, ZNF689, ASPHD1, INO80E, TMEM219, PAGR1, DOC2A, KCTD13, ALDOA, MVP, HIRIP3, TAOK2, GDPD3, MAPK3, BOLA2, SEZ6L2, KIF22, PPP4C, FIMP1, CDIPT, TBX6, PRRT2

Column: pnas.2404364121.sd06g.xlsx-Sheet1-Unnamed_8
Genes (26): ALDOA, MVP, DOC2A, MAPK3, ZNF771, TBX6, ASPHD1, ZNF689, GDPD3, PRRT2, HIRIP3, PPP4C, CDIPT, BOLA2, SEZ6L2, KCTD13, INO80E, TLCD3B, YPEL3, TAOK2, FNDC3A, FIMP1, TMEM219, MAZ, KIF22, PAGR1

Column: pnas.2404364121.sd06h.xlsx-Sheet1-Unnamed_1
Genes (84): KL, ACP2, MLLT6, ZNHIT3, PTPMT1, SLC39A8, ETV5, GGNBP2, LINGO2, ZAR1L, LRP4, SLC9B2, CRYGS, UNC79, ADCY3, DDIT4L, ITSN2, MRPL45, TBCCD1, UBR7, FETUB, F2, PSMC3, CSTPP1, DDB2, NDUFS3, OTUB2, BTBD7, C1QTNF4, N4BP2L1, NR1H3, CKAP5, FAM180B, TBC1D3F, DGKG, RFC4, CELF1, CENPO, SOCS7, PIGW, GPR179, DNAJB14, AHSG, RAPSN, RFC3, MRM1, HEATR9, SLC9B1, DNAJC27, EPOP, H2AZ1, BANK1, CCL23, ARHGAP1, MTCH2, SLC39A13, BRCA2, BDH2, CATSPERB, N4BP2L2, RDM1, PDS5B, DHRS11, MYO19, COX8C, CCL15, SPI1, PPP3CA, MYBPC3, ZNF408, FAM181A, STARD13, LYZL6, DUSP14, CCL14, KBTBD4, NCOA1, FAM228A, CCL16, AKAP6, DNAJB11, MADD, FRY, EMCN

Column: pnas.2404364121.sd06h.xlsx-Sheet1-Unnamed_8
Genes (85): FNDC3A, MTCH2, SOCS7, LRP4, KL, CELF1, ARHGAP1, AHSG, GGNBP2, CCL15, CATSPERB, TBC1D3F, ZNHIT3, COX8C, ITSN2, CCL23, ACP2, SLC9B2, AKAP6, BTBD7, PDS5B, NDUFS3, DUSP14, CCL14, DNAJC27, TBCCD1, CRYGS, FAM228A, C1QTNF4, SPI1, MYBPC3, MRPL45, RFC3, OTUB2, FAM180B, BDH2, GPR179, UNC79, PPP3CA, NCOA1, HEATR9, UBR7, KBTBD4, STARD13, CSTPP1, ETV5, NR1H3, ADCY3, H2AZ1, MADD, DDIT4L, N4BP2L1, ZNF408, FRY, BANK1, FAM181A, SLC39A13, N4BP2L2, CENPO, ZAR1L, RAPSN, DNAJB14, PSMC3, LYZL6, MYO19, RFC4, FETUB, MRM1, DGKG, CKAP5, SLC9B1, F2, PIGW, MLLT6, DDB2, LINGO2, EMCN, PTPMT1, DNAJB11, SLC39A8, EPOP, CCL16, RDM1, DHRS11, BRCA2
